Gene lists read by software from the paper's tables and supplementary files (Rummagene). Names were converted to human gene symbols, whatever the organism studied; row order is not kept.

Genes (9): ABI2, ACE, DAG1, JUP, MCAM, NEDD4, PRRX1, RAB5A, VPS28
Column: 13402_2023_786_MOESM1_ESM.pdf-2-GBM_Cells
Caption: formation and activity, including MMP-2, MMP-9, Grb2, SH3PXD2A (TkS5), WASL (N-WASp) and Src (Table **S1**)  Supplementary file1 (PDF 712 KB)

Genes (9): AGRN, CD151, CLASP2, CLIP1, DIAPH1, DOCK1, FHOD1, GRB2, LPP
Column: 13402_2023_786_MOESM1_ESM.pdf-4-ABI2
Caption: formation and activity, including MMP-2, MMP-9, Grb2, SH3PXD2A (TkS5), WASL (N-WASp) and Src (Table **S1**)  Supplementary file1 (PDF 712 KB)

Genes (12): MMP2, PODXL, PPP4C, RAB3A, RAB5A, RHOA, SH3PXD2B, STX4, TGFBI, TJP1, TRIP10, VASP
Column: 13402_2023_786_MOESM1_ESM.pdf-5-Unnamed_0
Caption: formation and activity, including MMP-2, MMP-9, Grb2, SH3PXD2A (TkS5), WASL (N-WASp) and Src (Table **S1**)  Supplementary file1 (PDF 712 KB)

Genes (13): FAP, FMNL2, FSCN1, ICAM1, ITGA3, LPP, MMP14, MTOR, NCKAP1, PXN, RAB5A, RCC2, ROCK2
Column: 13402_2023_786_MOESM1_ESM.pdf-10-ENPP2
Caption: formation and activity, including MMP-2, MMP-9, Grb2, SH3PXD2A (TkS5), WASL (N-WASp) and Src (Table **S1**)  Supplementary file1 (PDF 712 KB)

Paper: PMC10356899
